Source: Rummagene, which extracts columns of genes from supplementary tables. Genes are given as human symbols even where the study used another organism, and not in the table's order.

Genes (40): ABTB3, ADAMTS10, BDNF, BRCA2, C8orf88, CDC42EP5, CDH8, CEACAM18, CNGA3, EBF1, FOXG1, GABRA4, GPR139, GRIA4, GRID1, GRM7, GRP, HTR4, INHBB, MGARP, MT1E, NELL1, NOVA1, OLIG2, PITX2, PLPPR5, POU4F3, PRDM13, PRMT8, SDR42E1, SEMA5A, SLIT2, SRRM3, STAC2, SYT14, TAMALIN, TMEM176B, TRPA1, UNC5D, ZNF44
Column: 13148_2021_1210_MOESM3_ESM.xlsx-S3_DMPs-Unnamed_4
Caption: of TNBC samples from the SETUP neoadjuvant clinical study [4]. Biopsies (total n = 6**3**)  Additional file 3. Supplementary Tables

Genes (8): CDH8, FOXG1, GRIA4, GRP, NELL1, SDR42E1, STAC2, UNC5D
Column: 13148_2021_1210_MOESM3_ESM.xlsx-S7_DMR_Survival-Unnamed_1; 13148_2021_Article_1210.nxml--Gene_ID
Caption: of TNBC samples from the SETUP neoadjuvant clinical study [4]. Biopsies (total n = 6**3**)  Additional file 3. Supplementary Tables

Paper: PMC8684655
